Gene lists read by software from the paper's tables and supplementary files (Rummagene). Names were converted to human gene symbols, whatever the organism studied; row order is not kept.

Genes (1874): FGFR1 TMEM131 MYORG FGF9 MAST1 TRIM25 CCDC88C RP1L1 CRTC1 IRF2BP1 CDK10 SERPINE2 IFT57 TMCC3 AFDN MDM2 CEBPA JCAD HSPA1B MAST2 PARD6B BBC3 SP5 SLC20A1 TMEM221 ACVR1B CD47 FAM171A1 EMILIN2 CLDND1 STX7 LRRC73 WNT4 IGSF9 DNMBP TSPAN2 SPON2 UNC93B1 PRR36 CTSB GSDMD TGFA STC2 TTC7B TNIK KCNK13 GTF2E2 CCDC71L CXCL1 USH1G CD300C RNF122 AKIRIN1 CDC42EP1 HOXD8 C1orf226 GALNT18 ACVR2B REEP3 CHST6 TRIB2 EIF5A2 ZNF687 CXCL8 GJB3 CYP19A1 CLDN23 OGFOD3 PKIA PDZD8 TBC1D30 CCDC85A ATF3 LHX5 RPS23 MAP1A TMEM181 ZNF526 EFNA2 FRMD5 CLDN3 RNF128 SLC2A1 TNFRSF10B PM20D2 BTNL9 OVOL1 STX12 EAF1 SLFN5 SLC36A1 ENTREP2 KCNK6 JARID2 SLC16A5 NGFR DBNDD1 CHUK NKPD1 OR51B4 CTTN PPP1R1A KLF2 PHC2 PRELID2 SPINDOC SIPA1L3 NOX5 EFNA3 NBPF3 KLF14 GCC1 SH2B3 RAB31 SACK1F MYO5B MARS2 FBXW8 SLC12A7 DLL1 CYP4V2 ARL4C ID4 SULT1C2 GDF11 SRGAP2 PRKCE ARHGEF16 ASPDH RPIA GRIN2C ARC CBX7 FOXK1 VWA1 ACOX1 EML6 DBH ENTPD4 STEAP3 CSKMT FOXD2 OR51M1 PPFIA4 ANKS1A DISP3 GPC1 DUSP2 KSR1 TPST1 MRPS33 LCOR TMC1 ADORA2B OR51Q1 PABPC1L ARMH4 MMRN2 STYK1 ZNF816-ZNF321P ADM2 AIFM2 MCF2L SCG2 ARHGEF10 GFPT2 ST3GAL6 FBXO46 IGF2BP2 KRT37 KIF12 LRAT ARRB1 WIPF2 DACT1 MSH4 BTBD19 ARHGAP8 PPP1R9B FOXD3 NKD1 EPCAM PRSS12 SLC41A1 HOOK1 GDF15 ENPEP RHBDF2 RIMS3 AGO2 GRIN2B LEMD1 DYNLL2 SMIM10L2B BCL6B ETV3 TRIM47 H3C6 HSD17B11 PTPRS ANGEL1 HES1 RAB3B PALD1 SPTSSB C6orf132 TACSTD2 CAV2 UNC5CL CYFIP2 H3-3B CYS1 HIP1 ADAM19 CDK6 SLC29A4 RNF139 PSPN PHB2 ELAPOR2 CST6 DNMT3A PSD2 KLHL28 ZNF862 CDK5R1 EFCC1 CLYBL MLPH SGPP2 ARL5B SMIM10L2A HS6ST2 SPOPL CAPN6 KLF9 SIRAL2 CFAP70 CPLX2 EBF2 MAFA MANBA PLEKHD1 CA2 PIAS4 ZNF117 CFAP97 OR51B2 SOWAHA WIZ FRAS1 FAM89A TSPAN5 PDGFB CAPRIN2 NYAP1 NTF4 MXI1 FIG4 GBF1 CGN TSPAN1 OGDHL SLC17A5 PAPSS1 GNG7 ANKRD27 ECHDC2 LRCH1 SLC35E4 CHD5 CBX4 WTIP SIK2 SEMA3G RIMKLA ZNF121 LINGO1 DNM1 CAPS2 LMNB2 FLG LIN7A SDC4 SPNS2 ANKS6 FOXO1 CHST7 FBXO41 SKI PPP1R14C FAM53C ZBTB42 USP46 HID1 ANXA6 GUCA1B URB1 TTC39B ZFHX2 ZCCHC24 RBM23 KLF16 DEPTOR MAPT IVL PLIN5 GM2A CRKL SAMTOR ZBED2 KDM4A C1orf210 NOTUM PALM3 NFASC PMAIP1 PCNX1 ITGAE ULBP2 MARK4 SNAI1 CASZ1 NT5DC3 SPRED1 RRAS GPR143 PIK3AP1 CLDN4 ZNF395 TBKBP1 GRM4 SMO LPAR3 HABP4 MDGA1 ECE1 DNAJC18 STK35 NR4A1 NTSR1 POLR1A PDE11A CAMK2D DCUN1D3 TCF7L2 HMCN1 CDK9 VTI1A HAS3 PGPEP1 TRIB1 ZNF280B EPHX4 RFLNB GAREM1 B3GNT4 GOLGA8K VSNL1 DOT1L HBEGF WNT9A CHST1 GRK5 PTPRG PIP5K1C JMY MAP1B SEPTIN3 ADAMTS2 ZRANB1 B3GNT3 FAT2 P2RX7 NR6A1 HTR6 IER5 F2RL1 MMP1 INHBA FAM117B TMEM8B MAN2B2 ZNF460 ZNF697 PPP6R1 SPATA2L NBPF1 MFAP2 MFHAS1 RSAD1 N4BP3 FEM1C KCNC4 RHBDD1 KCTD16 LDLRAD3 KCNC1 CAMK4 CALHM3 BMP7 MT1E ZFPM1 ETV5 LLPH SAMD3 EREG JUP GPRC5C DUSP10 SOX4 ABRACL ANTXR2 MBOAT7 HSPA4 ZNF551 HIPK4 ZNF83 ATP6V1C1 KAT7 CCN2 EXTL1 OTUB2 DUSP5 ITGA2 CST3 CBR3 ZNF699 MOB1B PRAF2 KPNA3 ZNF516 SLC17A9 MXRA7 NEK5 TERF2 ZNF354A ITPRIP UNC5B CALCOCO2 GSE1 TRIM2 OR2A42 XYLT1 IPO13 MGAM PAG1 CAPS B4GALNT4 MUC6 DNER TTC9 F2R ARHGEF19 SERPINE1 SRRD KIF1B GPR153 GALNT12 TTC22 EPB41L5 CRACR2A CEP89 RCOR2 MED13L EPHB3 CELSR2 NUMBL LRFN1 MARCKSL1 CACUL1 EPHA10 ZBTB5 PDPR CYTH4 PLEKHH1 NKX3-2 SLC27A4 ZBTB8B COL6A2 CCDC89 ZCCHC12 IP6K2 TRIM21 MT-CO1 CTXN1 PELI1 TUBB4A METRN ZNF749 P2RX4 PTH2 STK39 ZNF280A HS1BP3 KCND1 NOA1 WNT8B DPP4 PRR15 DDX60L PTK7 CYP4F11 UNC119B RRP9 GLG1 MFSD11 UCN PPP2R3A RAB36 HPS6 WNT11 H1-0 GMPR WDR26 HEYL WNT16 NTN5 FOXK2 CYB5R2 CSF1 TMEM200A ZNF827 LRP1B NECTIN4 RAB11FIP5 MAGI1 NHS FAM120AOS PLXNA3 RNF223 KPNA5 B3GNT7 IDS SLC16A10 FZD7 CYB5R4 PLIN2 BOP1 ADNP2 CXXC4 HLA-E CREBRF TIAM1 ACVR1C FUT2 TBC1D8B KLF3 NLGN2 STK10 TCF7L1 SNAPC3 RALGAPA2 ENOX1 CALHM1 TNNI1 KRTAP2-3 B4GALT6 PRR5-ARHGAP8 CPZ TMEM92 FBXL4 XPNPEP1 RPF2 CSAG3 FAM124A HS3ST1 ARRDC4 ENPP4 ZBTB7A TANC2 DSG2 SGCB GGA1 IGFL4 RPS3 RNF130 DOCK3 TWIST1 SYTL1 UBALD2 MSI1 LRRC59 TMEM61 NKX3-1 WBP1L CRK CASKIN2 INTS6L IER5L ZNF425 CD2AP GRHL1 SSH1 FKBP4 TBC1D16 CDHR3 UBR4 DOP1B TLL2 RASEF REEP6 UFM1 ZNF562 RNF144A JMJD1C ADRA2B SAPCD2 FZR1 GSDMB SORD RMI2 UGCG DCHS1 HOXB9 PPP4R4 FGF11 RLF SPEG CIMIP2C LTBP3 GCN1 IQCN GDPGP1 NRARP KCNJ12 CYRIA DISP2 HTR1B RCAN3 RNFT2 EXTL3 FAM149A TMEM74 OTUD3 WASF2 RAC2 NTMT1 MYO10 ANKK1 COG3 MOB3A GATAD2B CRISPLD2 SYNGR2 CHSY3 MAP4K2 VWA7 SMIM3 TRAF7 DNAJB1 SGTA COL1A1 NCS1 TFAP2E RBM12B EPHB2 P2RY1 FOXN2 SRGAP1 ZKSCAN8 TBX18 OPLAH RNASEL CLN8 RSPH3 RAPGEF5 CA13 LARP6 AKAP12 ERO1A ZNF805 MICALL2 SPRED2 HRNR ZNF704 FOXO4 SEMA3A RAB29 ERRFI1 SYT13 CBX8 ST14 IGFBP2 TSPYL1 C1orf115 GOLT1A ADRB1 ACOXL ICAM1 ASPHD2 PDK3 KBTBD11 PRRC1 GPR63 PLCG2 LTA4H RPS20 FKBP5 FAM168A ULBP1 PRRX2 MSX2 SLC10A4 STARD9 NTPCR TCAF2 STX11 NECTIN1 DERL1 AKAP11 LONRF2 GCNT1 LIF ZKSCAN2 FAM117A USP27X PREP ZBTB39 INSYN1 ITGA9 DKK1 EPHA2 GNAZ VWA5B2 MTMR3 CPE EEPD1 KCNB1 CD70 CA12 FOXL1 MYH14 SEMA6B MPHOSPH8 LASP1NB TBC1D1 ALDH1A3 LRRC56 MCMDC2 CYP24A1 CTNNBIP1 MROH1 RASSF3 CNKSR3 TNFRSF10A GABRQ ZNF70 UBE2W TMEM74B ZMAT3 PCDHAC1 AP2B1 OR51I2 CNNM2 ARHGAP32 SECTM1 NAT16 LONRF1 FOXA3 ASB1 KLHL25 SESN2 SEPTIN9 GAREM2 PARP4 LENG9 FAT1 RBMS2 FBXO25 HMOX1 WWTR1 ARHGEF12 TLE1 KIF21B HS6ST1 RAB11FIP4 EBF3 SLC16A8 LAMC3 TPCN2 KREMEN1 SYT11 SERTAD2 CECR2 TOP1 CRAT SH3PXD2B SNN ME1 DDN ASNS RTN4RL1 PTPRJ USH1C RESF1 AKNA ALDH1B1 HLA-DOA PLEKHH2 ZNF251 PCDH12 HLA-F GNA12 SBK1 ANKRD22 ZNF195 CPOX INPP5E DGLUCY TFAP2C HSD17B1 PPP2R2C ZNF154 IQANK1 MSANTD4 TICAM1 OSBP MYCL CABLES2 CPPED1 TNFRSF9 YWHAZ STAT2 KATNAL1 BCAS4 EBF4 BCL7A RAB3IP ZNF865 CTBP2 AP5B1 FCGBP TRIM65 KCNJ18 GPR160 MIER2 DNAJC22 SH3BP1 EBI3 DEF6 SPG7 HOMER2 CYSRT1 FBXO2 NKX1-2 ZNF250 TDRD6 FOXJ1 NOTCH1 MYLIP MFGE8 GOLGA8H KNDC1 GPATCH2L HES2 NR1D1 SLC25A42 VAT1 TRNP1 SPRY4 SP110 GAS6 CD44 FOXD4 INSR DAZAP2 SLC49A4 TMEM67 EPB41L2 PRR15L KATNIP RET RPL38 CIC ZNF648 SERPINB9 OTUD7A NFIL3 ARL15 AAK1 GDAP2 LRRC75A CDK5R2 CCDC47 FAM171A2 LANCL3 C2orf81 TMEM132A DUSP7 ZNF701 FAM110C ATP10D TGFB1 ERV3-1 CLMN GJB4 ZNF280C METTL27 PLXDC1 PAN3 AGO3 CUBN SLC45A4 ARHGAP31 DPYSL2 FAM167A DNAAF9 RASAL1 PYGB SLC37A2 SEMA7A KIAA1549L GPR20 ADAMTS17 PKD1L1 NTN1 SLC15A1 IL1RAPL1 SETX SNAPC4 HECTD3 PLAG1 VPS18 GXYLT2 HRAS SYTL2 CFAP418 DCP1A MEGF9 SGSM1 FBXO10 SRPX2 UBE2K EPOP ZDHHC2 PLPP3 IGSF22 SLC25A37 KDM7A EHD4 PDE4A MYH15 SHROOM2 NALF2 GALNT5 MAT1A LTBP4 NAV1 IMPG2 OTUD1 APBA1 LRRC47 DRD1 RETREG2 FBXO17 CSRNP2 RHOQ TLR3 DNAJB14 ALPK1 UBE2O ZNF503 WHRN CDR2 PCDH1 MERTK CARS2 MAN1A1 BCL9 C17orf113 CLCN1 KITLG NACC1 GIGYF2 FZD4 PPP3CA TSC22D2 AP1S3 NGEF CHLSN VPS37C ZNF440 PCDH7 H1-6 SYT7 MLYCD EFNB1 C21orf91 GBX2 TRIM38 RRM2B ANGPT4 HIP1R GSR SATB1 POLRMT GEM SMAD3 PXMP4 VWF DMKN SH3BGRL2 ADD3 KIAA2013 BMP8A SHB HPS1 SESN3 CA8 CAMTA1 MPRIP ATOX1 ITGA3 CKM CXCR1 SYT1 DENND6B HEMK1 CEBPB NWD2 NRTN VMP1 MED13 NIPAL1 ABTB2 KLHL30 OR52D1 SYNE3 KDELR3 ZNF572 GARRE1 CATSPERQ TOB2 REXO1 SLC45A3 SIX3 CFAP251 RAPGEF2 ZBTB6 EGR1 OR51I1 DYM UBXN2B EEF1A1 ZMYM2 LRFN3 CEL GVQW3 PLEKHF1 KDM6B MICALL1 CDS1 CCDC187 PDX1 NOVA2 SOWAHB MTAP ILDR2 TMEM63C APOBEC3C PTCHD4 KLK8 UGT8 TOR4A EPS8 NXPE3 ELOVL3 ERN1 TCAF1 TP53I11 EXT1 ZNF398 ZNF543 DCP2 CADM4 EPHX2 PAPOLB LGALS3BP OSGIN1 ZNF8 HELZ2 SNX30 ZBTB20 FBXL20 YPEL1 ZNF77 CA3 TMEM127 ZNF792 MAGEE1 OVGP1 WASHC1 GPC4 HMGA2 GTF3C4 ERICH1 GAK ARMC7 CTTNBP2NL SOBP SCARB2 SAMD5 NFIX ARSG CHRM4 TUSC2 SNX9 SPINT1 TUBB2A DYNLT4 TET1 DPYSL4 CCDC92 TMEM65 ZMIZ1 TRIM59 SH2D5 ADGRF1 SDR42E2 LOXL4 MYOM3 ARHGAP44 ZNF845 GPRIN3 ETV6 ZC2HC1A KRT19 PADI2 NTAQ1 TPBG ADRA2C TLNRD1 B4GALT5 RGP1 SYNGR3 ZNF814 NOXA1 CHD7 CMYA5 ARSD CA11 KCNG1 CAMK2N1 RHOBTB3 TPST2 MRPS23 CDCP1 DEPP1 SEMA6A SLC19A1 MOSPD1 IFNAR2 ZNF391 MYH3 LRRC3 HLA-DRB1 CARMIL3 DSE ELK3 PRKX B3GALT1 ZBED4 KRT32 KCTD17 NEBL PEAK3 ADGRL1 SPON1 BLID SEC23IP UBASH3B ANKRD29 PLBD2 HOXD3 DFFA CDH15 PLA2G12A STX1A RYBP MANSC4 BIK MTF1 EXPH5 SDR42E1 CNNM4 MBOAT2 CREB5 CTSK C22orf23 CCDC149 NAGA CHST12 NOP14 FBXL19 RNF149 KCND3 DAB2IP REPS1 PHF21A DCBLD2 TNFRSF21 RND2 ZNF766 TNKS ZNF483 RELL1 FDX1 DOCK6 POLR3A ATG12 SRMS ATP6V0A1 KIF13B MACROH2A2 MT-CO3 MRPL41 EGR3 ZFYVE28 ABCA12 PAQR7 CMTM6 CRLF1 RIN3 ATRN SPTBN5 GDPD1 GPR15 TOM1L2 PARD6G ADAP2 SPDYC ANKRD33B ADPRHL1 GCA COL27A1 FBXO42 ZFHX4 BMP4 RSF1 MAFG ME2 LMBR1L CARS1 WNT3A SLC10A5 IRGQ FAM120B ALS2 SLC27A1 PIP4K2A TRPV6 SLC5A5 LYRM2 KLF4 RNF44 OR51B5 DOC2B CDH22 CMTM4 TNFRSF10D KLRB1 NLRP14 SSTR5 ACO1 N4BP2L1 PCNX2 KBTBD8 AKIRIN2 ZDHHC21 XDH XKRX ZNF585B KIDINS220 ANXA1 DUSP4 PLCXD2 BAIAP2L1 BTG2 BMP8B NR1D2 AGAP2 NDUFAF4 MUC19 NTNG2 SCN4A CCNI SNX18 PRKCG DPYSL3 ZNF462 TMEM255B TSPAN14 ACADSB PHF13 MCC ARHGAP18 FUT4 MAPK8IP2 ERVMER34-1 SHANK2 FAM241B ZDHHC11B DHRS3 POM121C RPL37A KLHL36 RABGGTB KIAA1614 DHRS2 LAMC2 FZD9 IFNLR1 TRIM62 POTEF EIF3H IRF2BPL SRSF8 HELB SLC38A3 PFKFB4 MT-CO2 PPP1R3B VPS37B MNX1 MTNR1A ARHGAP29 SGTB SPTLC2 ZNF416 OR51B6 FJX1 BSN SLC30A4 DCBLD1 LIPG SH2B2 DES CACNG8 MALL WDFY3 HSD11B2 CD2BP2 PCSK5 SHH SORL1 SHISA8 SEPTIN11 SNAPC1 PPM1D TVP23C RPF1 TMEM132B FNDC11 SAP30L SEMA3D DDIT4L TECPR1 ZNF888 INTS5 DCAF7 TMEM154 LRP10 RIC1 KCNMB4 MAST3 NYNRIN CFAP46 LRRC1 PPP2R5B KRAS POPDC1 ADGRA2 ZNF264 ESRRB MAL2 MOB2 PERP MEX3A CROCC VANGL2 ARMH3 CLOCK APOBEC3F SH3BGRL CYP2R1 TTC39A SELL KIAA0930 SYNGR1 ZNF445 ACTR5 ARHGAP27 LGALS2 GLTP INKA1 ATP13A3 CDX2 CTR9 SLC6A17 KRT15 ZFTA MAPK13 DRAXIN NPTXR KCNT1 CDS2 ZNF724 PDLIM3 BICD2 HSPA12A ADAMTS7 PAX8 HIPK2 TRIM8 PLD6 LAMP3 FMNL2 HBG2 GJA3 MMP15 MT-CYB ZNF579 ONECUT3 JAG1 ACER2 FGF18 RBM43 GPR3 ZNF358 SERTAD1 MGAM2 GMIP RAG1 FBXL14 NUAK1 PWP2 CBL ANO5 LYPD3 SOX12 ZNF787 TMEM86B BICDL2 MAP2 CYP2S1 PAIP2B SCUBE1 PEDS1 ABHD10 GSTO2 RXRA EFHD2 UNC13A TIGD3 RGCC LRP4 TFCP2L1 SPRING1 AKAP19 MAMDC2 ITPRIPL1 SOWAHC CYP2U1 KHNYN CIMIP5 WIPI2 IL17D IGFBP5 LURAP1L KLRD1 CHIC2 FUCA1 TMEM81 ERO1B PROCR HAPLN3 CCNG2 PTPRB SPRED3 ERICH5 HOXB4 WBP4 SP9 ZER1 GNA11 NMNAT3 CDC14B TMPRSS13 PRDM4 NES RPS29 ITPKA RBP1 WNT7A RPE65 MAML3 KLHL26 SPINT2 CYP4F3 EHBP1L1 ARL14EPL HCN4 PPM1E KCNQ2 N4BP2L2 RWDD2A KIAA1958 SDC3 PRR14L ZC3H10 SYT17 TRMT44 TRPV2 C2orf66 EMX1 CCDC85B ENPP5 TRAPPC9 CBX6 EXOC7 SERINC5 AEBP2 LRRC66 MAGEB2 PDE4DIP RAD51AP2 KLF15 PSD3 SGPL1 ATP8B2 PPTC7 SIPA1L1 MMP14 OAF SMURF2 CPXM1 FGF19 GRK3 CCND1 ID2 GABBR1 RINL ZNF14 IHH SPPL3 TRIM72 PDE5A QSOX1 SLC22A31 EFCAB8 ADGRE2 RUBCN ISOC1 FERMT1 ZNF518B SLC20A2 KRT38 KIF3A CLIP4 ZNF721 ENDOD1 TNFRSF10C AREG THEMIS2 DENND11 ANKRD11 KCNF1 NIBAN1 DSC2 PACS2 KCTD5 MACC1 SLC12A2 ZNF467 GPRIN1 MAST4 DIAPH2 GPAT4 KSR2 RAB3D SYNPO B3GALT5 METAP1 CAMK1D CERK VSIR DST ACOT11 SMNDC1 NECTIN2 CSNK1G2 JUNB MRAP2 FAM43A TMCC2 RASGEF1B MICAL2 KAZN ZNF775 CTU1 BAG3 NFE2L3 ZNF555 BTN2A2 TPPP SAMD12 TDRD7 PLEC DKK4 HIF1AN CORIN SLC1A5 DIRAS1 TMOD2 MSX1 PTMA CDC42BPG MELTF AATF SLC2A12 ASCL5 GLB1L2 IL17RD SLC16A14 ABCG4 INPP4B FOXD1 CRYBG1 EPN3 CHDH FAM171B PIK3R1 TCP11L2 TSNARE1 CXXC5 PHLDA1 CALHM5 MREG CDKN1A SMPDL3B FAM234B ADAM20 MAN2A1 BOD1L1 ENHO UBTD1 MET CAMLG UBE2R2 TMSB15A TTYH1 EEF2 NKX2-8 YPEL2 INSRR KLHL24 IGLON5 SNTA1 SIM2 ZNF212 ELOVL6 TSPAN18 HOMER1 FER1L6 VEZF1 SCD5 SRCIN1 HEBP2 CHRFAM7A C2CD4C RNF125 BNIP3L STK33 TEX19 OSBPL3 CSTA WDFY2 DOC2A TSPAN3 NKX6-1 ANKRD40 RBM18 NOB1 FZD5 PLOD1 CDC14A TMEM38A FBXO31 PKDREJ RAP1GAP2 GIPR C14orf132 JUN SNAI3 TMEM86A NEU3 GAN PPM1L PGM2L1 ZPR1 LRRC8C SLC9A2 IRS1 SH3RF1 UVSSA RASGEF1A HS3ST3B1 ABCA1 HS6ST3 RTN4RL2 AGTRAP EYS NBEAL2 EFNB2 EPB41L4B BCL2L1 NECTIN3 TRIM9 CELF1 PRSS8 RNF152 STX3 UTP3 ANKRD10 ZSCAN20 JAK3 CCDC3 LPAR1 NXN NLRP2 CDH3 ATXN7L1 ASB6 CBLL1 ARVCF ST6GALNAC3 LRATD2 LTBP1 SAT1 KLF6 ZDHHC18 SOCS7 ADO PPARGC1B ZNF175 ZBTB24 SLC5A4 FBP2 PDP1 KIF5C SH3RF2 XKR8 NINL ZIC2 PNPLA2 ARHGEF37 DYRK2 SCART1 SAMD4B PAFAH1B2 ZFPM2 RGMB CMTM7 PARM1 LIMD1 HECA IFFO2 SPRY3 UBE2S RNF11 VCPIP1 BEND7 C5AR1 PRKAR2B NPIPA8 SEMA4F FAM131C NATD1 JUND ATAD3C ALPK3 SLC9A7 DNAI1 VPS9D1 MIDN DUSP18 C1QL4 KIF5A FAM3C ANO9 SLC60A2 RBBP8NL AGPAT5 SUFU ZFP41 FBRS RBM20 PRDM16 MLXIP SLX4IP RASD2 SERPINA10 GPR173 IRAK2 RAP2B VASH1 FBXO32 ARFGEF3 ESPN SRF NIPSNAP1 GPR137B CGNL1 GRIN2D PAM GSTA2 ANKRD50 TIGD4 ST6GALNAC5 TMEM151A RGS16 ASPG MARVELD3 ZFP36L2 TMEM158 RNF216 SACK1G USP17L7 PLXNA1 GOT1 L2HGDH TNFSF15 SIX4 ANO1 HDAC2 SYNPO2 CASKIN1 ARID3A LMCD1 VPS53 NOTCH3 CERCAM TMC6 PLPBP TULP4 DUSP6 VIPR1 SLC43A2 ISL1 GAL3ST2 AGAP9 H3C12 ZDHHC8 ACP4 MDK CALCOCO1 PLEKHA5 APPBP2 RGS9 GALNT10 MYH9 DGKG PADI3 PARS2 FOXF1 ZNF316 PPP1R15A ARHGAP22 HECW1 SAXO2 PELI2 HNRNPA0 ZSCAN22
Column: 12943_2020_1220_MOESM4_ESM.xlsx-Table_S1-Gene_Symbol
Caption: To identify the molecular mechanism by which METTL1**4**  Additional file 4: Table S1-S2

Paper: PMC7298962
